Paper: PMC9743522
Gene lists read by software from the paper's tables and supplementary files (Rummagene). Names were converted to human gene symbols, whatever the organism studied; row order is not kept.

Column: 12885_2022_10359_MOESM2_ESM.xlsx-JPAs_RNA-Seq_Fuisons_AllCallers-gene1
Caption: previously described GNAI1-BRAF fusion [3], and two contained fusions with novel partners PTPRZ1 and TOP**2**  Additional file 2
Genes (1754): AAGAB, AASS, AATF, ABCA6, ABCC1, ABI1, ABL2, ABLIM1, ACAD10, ACADL, ACADM, ACBD5, ACP6, ACSM6, ACSS1, ACSS3, ACVR2A, ACYP2, ADAM22, ADAM23, ADAM32, ADAM9, ADAMTS17, ADAMTS6, ADAMTSL3, ADAP2, ADCY1, ADGRB3, ADGRL3, ADHFE1, ADORA1, ADPGK, ADRB2, AFDN, AFF1, AFF2, AFF3, AFTPH, AGAP4, AGBL4, AGGF1, AGK, AGO4, AGTPBP1, AK9, AKAP12, AKAP7, AKR1E2, AKT3, ALAS2, ALG12, ALK, ALMS1, ALS2, AMD1, AMY2B, ANAPC10, ANK1, ANKAR, ANKHD1, ANKIB1, ANKRD12, ANKRD13C, ANKRD26, ANKRD36B, ANKRD36C, ANKRD37, ANKRD42, ANKRD7, ANO10, ANO4, AOC1, AOPEP, AP3S1, AP4E1, AP4S1, AP5S1, APBB2, APLF, APPL1, AQP4, ARFGEF1, ARFGEF2, ARHGAP10, ARHGAP12, ARHGAP17, ARHGAP19, ARHGAP22, ARHGAP26, ARHGAP5, ARHGEF10L, ARHGEF12, ARHGEF26, ARHGEF7, ARID1A, ARID2, ARID4A, ARL13B, ARL17A, ARLN, ARMC9, ARMCX4, ARMCX5-GPRASP2, ARMH3, ARPP21, ARSG, ARSI, ARSJ, ASAP1, ASH1L, ASL, ASPH, ASTN2, ASXL1, ASXL3, ATAD1, ATAD2, ATAD2B, ATF2, ATG2B, ATG4C, ATOH8, ATOX1, ATP13A5, ATP2B1, ATP2B4, ATP5F1C, ATP5MF, ATP6V0A1, ATP7A, ATP7B, ATP9A, ATP9B, ATRNL1, ATXN1, ATXN10, ATXN2, ATXN7, AXL, AZGP1, B4GALT4, BAALC, BABAM1, BACH1, BANP, BARD1, BBS2, BBX, BCAS2, BCKDHB, BCO2, BDP1, BEND6, BICD1, BICRAL, BKGD, BLOC1S5, BLVRA, BMPR2, BNC2, BOD1, BPTF, BRAF, BRAP, BRI3BP, BRWD1, BRWD3, BTAF1, BTBD10, BTBD7, BUB3, BUD23, C10orf90, C19orf47, C1GALT1, C1QTNF3, C2CD5, C2orf42, C2orf76, C3orf38, C4BPA, C7, C8orf76, CA13, CA8, CABP1, CACHD1, CACNA2D1, CACNB2, CACNB4, CACNG4, CACUL1, CADM3, CAMK2G, CAMKMT, CAMLG, CAMSAP1, CAPRIN1, CAPZA1, CARF, CARM1, CARMIL1, CARNMT1, CASK, CASP8AP2, CAST, CATSPER3, CBFA2T2, CBX7, CCDC102A, CCDC125, CCDC126, CCDC13, CCDC169, CCDC175, CCDC180, CCDC32, CCDC34, CCDC40, CCDC66, CCDC7, CCDC73, CCDC88A, CCDC90B, CCDC91, CCSER2, CCT2, CCZ1B, CD160, CD2AP, CD53, CD55, CD9, CD99L2, CDC14B, CDH11, CDH19, CDH2, CDK12, CDK13, CDK14, CDKL3, CDYL, CDYL2, CECR2, CEP112, CEP128, CEP192, CEP350, CEP43, CEP63, CEP70, CEP83, CEP85L, CEP89, CFAP298, CFAP299, CFAP54, CFAP91, CFI, CGNL1, CHCHD3, CHD2, CHD7, CHD9, CHLSN, CHN1, CHPT1, CHST6, CHST7, CHSY1, CHURC1, CIPC, CISD2, CLDN10, CLDN11, CLEC16A, CLIP1, CLIP2, CLIP4, CLMN, CLN5, CLN8, CLNS1A, CLPX, CLU, CMTM4, CNKSR2, CNKSR3, CNOT6L, CNPY2, CNPY3, CNRIP1, CNST, CNTN6, CNTNAP2, CNTRL, COA1, COBL, COG2, COL24A1, COL4A4, COL8A1, COMMD1, COMMD10, COPS2, CORO1C, COX5A, CPEB3, CPLANE1, CPNE5, CPSF6, CPT1A, CPVL, CRB1, CRCP, CREBBP, CREBRF, CRKL, CRPPA, CRX, CRY2, CSF2RA, CSGALNACT2, CSMD1, CSNK1G3, CSPP1, CTBP1, CTBS, CTCF, CTIF, CTNNBIP1, CTNNBL1, CTSC, CWC27, CYP26B1, CYP2J2, CYP2U1, CYP51A1, CYTH3, D2HGDH, DAAM1, DAGLB, DAND5, DBNDD2, DBX2, DCAF17, DCBLD2, DCTN1, DCUN1D4, DDT, DDX3Y, DDX60, DEK, DEMA1, DENND1A, DENND2A, DENND3, DENND4A, DENND4C, DENND6A, DET1, DGKB, DGKD, DGKE, DHFR2, DHRS1, DHTKD1, DHX29, DHX35, DIAPH1, DISC1, DLG1, DMD, DMTF1, DNA2, DNAAF11, DNAAF4, DNAAF5, DNAH14, DNAH9, DNAI4, DNAJA1, DNAJB6, DNAJC16, DNAJC2, DNAJC3, DNAJC6, DNHD1, DNTTIP2, DOCK1, DOCK4, DOCK7, DOP1B, DPF3, DPH6, DPP6, DPP8, DPY19L1, DPY30, DR1, DRAXIN, DRC8, DROSHA, DSCC1, DST, DTD1, DTD2, DTWD2, DUSP16, DVL3, DYNC1H1, DYNC1LI1, DYNC2I1, DYNLT2B, DZIP1, DZIP3, EAF2, ECD, ECPAS, EDF1, EED, EEF1A1, EEF1AKMT2, EEF1E1, EEFSEC, EFCAB13, EFCAB7, EFHC1, EGLN2, EHBP1, EHMT1, EIF2AK4, EIF3K, EIF4E3, EIF4G3, ELAC1, ELAPOR2, ELK4, ELMOD3, ELP2, EMC10, EMILIN2, EML5, EMSY, ENDOD1, ENTPD5, EP300, EPB41L2, EPB41L3, EPB41L5, EPHA5, EPHA6, EPHX2, EPS15, EPSTI1, ERBB3, ERBIN, ERC1, ERCC4, ERCC6L2, ERI2, ERMARD, ESCO1, ESRRB, ESYT2, ETFA, EVA1A, EVI5, EXOC4, EXOC6, EXOC6B, EXTL3, EZH1, FABP5, FAM110B, FAM111B, FAM114A2, FAM117B, FAM120A, FAM131B, FAM135A, FAM13B, FAM162B, FAM169A, FAM181B, FAM185A, FAM193A, FAM193B, FAM228B, FAM89A, FANCC, FANCL, FARP2, FARSA, FASTKD1, FAT1, FAT3, FBLN7, FBXL13, FBXL18, FBXL5, FBXO11, FBXO25, FBXO31, FBXO4, FBXO7, FBXO9, FBXW4, FBXW7, FCGR3A, FCHO2, FCSK, FGD4, FGD6, FGF14, FGFR2, FGGY, FJX1, FKBP14, FKBP1A, FKBP4, FKBP8, FMN2, FNBP4, FNDC3B, FNIP1, FNTA, FOCAD, FOXK2, FOXO3, FOXP1, FPGT, FRA10AC1, FRMD3, FRMPD2, FRMPD3, FTCDNL1, FTO, FUBP1, FUT8, FXYD6, FZD4, GAB2, GABRB1, GAD1, GALNT11, GALNTL6, GALR1, GAPVD1, GARNL3, GAS2, GBP3, GCN1, GCSH, GDAP1, GDI2, GDPD5, GET1, GFM1, GFM2, GFPT1, GIGYF2, GIMAP2, GIN1, GINM1, GIT2, GKAP1, GLE1, GLI3, GLIS2, GLUD2, GLYCTK, GMEB1, GMPPA, GMPS, GNA12, GNAI1, GNG10, GNG7, GNL3L, GNPTAB, GOLGA1, GON4L, GORASP2, GPALPP1, GPATCH1, GPATCH2L, GPBP1, GPBP1L1, GPCPD1, GPHRB, GPR135, GPR65, GPRASP3, GRAMD2A, GREB1L, GRHPR, GRIK2, GRK4, GRM7, GSAP, GTF2A1L, GTF2I, GTPBP10, HABP4, HACE1, HACL1, HADHB, HAGH, HAPSTR1, HAS2, HAT1, HAUS3, HBS1L, HDAC3, HDAC5, HECW1, HEMK2, HERC1, HERC4, HERPUD2, HFM1, HIBADH, HIBCH, HIGD1A, HIKESHI, HILPDA, HIP1, HIPK2, HIPK3, HIVEP1, HLA-DQB1, HMG20A, HMGB1, HMGCL, HOGA1, HOMER1, HOMEZ, HOOK3, HPRT1, HPS4, HPS5, HPSE2, HSD17B11, HSPE1, HTT, HYCC1, HYDIN, IBTK, ICA1, ICE2, IDE, IFI16, IFRD1, IFT46, IFT74, IFT81, IFTAP, IGDCC4, IGSF5, IL13RA1, ILKAP, IMMP2L, IMP3, IMPG2, INSC, INTS2, INTS4, INTS6L, INTS8, INTU, IPO9, IQGAP3, IRAK3, IRGQ, IRX5, ISCA1, ITFG2, ITGB3BP, ITPKC, JAM2, JHY, KANSL1, KANSL1L, KAT6B, KATNAL1, KATNAL2, KBTBD2, KCNIP4, KCNK2, KCNMB2, KCNN2, KDELR2, KDM1A, KDM1B, KDM4C, KDM5A, KDM5B, KDM7A, KHDC4, KIAA0753, KIAA1217, KIAA1549, KIAA1549L, KIAA1958, KIF16B, KIF1B, KIF20B, KITLG, KIZ, KLF15, KLF9, KLHDC10, KLHL23, KLHL8, KLRB1, KLRC4, KLRG1, KMT2A, KMT2C, KMT2E, KPNA5, KRABD1, KRABD5, KREMEN1, KRIT1, KSR2, KYAT3, L3HYPDH, L3MBTL4, LAMB1, LARP1B, LARP4, LCA5, LCORL, LDLRAD3, LEPROT, LEPROTL1, LIFR, LINS1, LIPT1, LMBRD1, LMO4, LMO7, LMTK2, LPAR1, LPGAT1, LPIN1, LRBA, LRCH1, LRCH2, LRFN5, LRIF1, LRP1, LRP11, LRRC23, LRRC37A3, LRRC49, LRRC55, LRRC58, LRRC74A, LRRC8B, LRRFIP2, LRRTM4, LSAMP, LSM14A, LSM6, LSM8, LTA4H, LUC7L2, LY75, LY96, LYPLAL1, LYRM2, LYRM4, LZIC, MACC1, MAF, MAGI1, MAGI2, MALRD1, MALT1, MAML2, MAN1A2, MAN2A1, MANBA, MAP2K4, MAP3K1, MAP3K13, MAP3K4, MAP7, MAPDA, MAPK7, MAPK8, MAPK9, MAPKAPK3, MARCHF1, MARCHF6, MARK4, MBD5, MBLAC2, MBNL1, MBTPS2, MCM5, MCM9, MCTP1, MCU, ME2, ME3, MEA1, MED12L, MED15, MED20, MED27, MED4, MED8, MEIS3, MEMO1, METTL22, METTL3, METTL6, METTL8, MEX3D, MFAP3, MFN1, MFSD8, MGA, MIA2, MIB1, MICU1, MICU3, MIER1, MIGA1, MILR1, MIMS1, MINDY3, MINDY4, MIS18A, MKLN1, MLH3, MLYCD, MMD, MMP24OS, MND1, MORC3, MPHOSPH9, MPPED2, MRPL21, MRPL3, MRPL39, MRPS10, MRPS35, MRPS5, MRPS6, MRRF, MSANTD3, MSH3, MSRA, MTA3, MTCL2, MTCL3, MTG1, MTHFD2L, MTNAP1, MTURN, MTUS1, MVP, MYH10, MYO16, MYO19, MYO5A, MYO9A, MYSM1, MYT1L, MZT2B, N4BP2L2, NAA35, NAA60, NAB1, NADK2, NANP, NAPB, NAPEPLD, NARS2, NAV2, NAXE, NBAS, NBEAL1, NBPF1, NCAN, NCBP1, NCOA1, NCOA6, NCOR2, NDEL1, NDFIP2, NDUFA10, NDUFA5, NDUFA9, NDUFB2, NDUFS1, NDUFV3, NEBL, NECAP1, NECTIN3, NEDD4L, NEK1, NEK11, NEK4, NEK9, NEMF, NFATC3, NFIB, NFX1, NGRN, NHP2, NIM1K, NIPBL, NLGN4X, NLGN4Y, NLK, NLN, NMD3, NOPCHAP1, NOS1AP, NOX4, NPAT, NPEPPS, NPHP3, NPHP4, NPL, NR2C2, NR2F1, NR2F2, NRG1, NRG2, NRIP1, NRL, NRXN1, NRXN3, NSD2, NSL1, NSMAF, NSUN4, NT5C1B, NTNG1, NTRK2, NUCLEOLIN, NUDC, NUDCD3, NUP205, NUP35, NUP54, NUPR2, NXN, NXPE1, OGA, OGG1, OGT, OMA1, OPCML, OPTN, ORC2, ORC4, ORC5, OSGEPL1, OTUD3, OTUD6B, OTULIN, OXNAD1, PAAF1, PAK2, PAK3, PALS1, PAMR1, PAN3, PANK2, PAPOLA, PARD3, PARD6G, PARG, PARP11, PARP12, PARP8, PATL1, PAX3, PCARE, PCCA, PCDH1, PCDH15, PCDH17, PCDH7, PCDHA1, PCDHA10, PCDHA11, PCDHA2, PCDHA3, PCDHA4, PCDHA5, PCDHA6, PCDHA8, PCDHA9, PCDHB12, PCDHB14, PCDHGA1, PCDHGA2, PCDHGA3, PCDHGA4, PCDHGA5, PCDHGA6, PCDHGB1, PCDHGB2, PCDHGB3, PCED1B, PCLAF, PCMTD1, PCNX1, PCNX2, PCSK5, PCTP, PCYT1B, PDCD11, PDCD6, PDE12, PDE1C, PDE4B, PDE4DIP, PDE7B, PDE8A, PDHX, PDIA6, PDK1, PDLIM5, PDP1, PDPK1, PDPN, PDPR, PDS5A, PDZD2, PEX19, PEX6, PFKFB3, PFKFB4, PGAP1, PGK1, PGM1, PHACTR4, PHC3, PHF14, PHF20L1, PHF21A, PHKB, PHLPP2, PI4KB, PIAS1, PIAS2, PICALM, PIK3C2A, PIK3C3, PIK3R3, PIKFYVE, PIM3, PITPNB, PKNOX2, PLA2R1, PLAAT1, PLCB1, PLCE1, PLCG1, PLEC, PLEKHH2, PLEKHM1, PLEKHM2, PLEKHM3, PLEKHO2, PLOD2, PLPBP, PLPP3, PLPP4, PLPPR5, PLXNC1, PMPCB, PNPLA7, PNPO, PNRC1, PODXL, PODXL2, POLA1, POLD3, POLI, POLN, POLR2A, POLR2J3, POLR3A, POLR3C, POMT1, POR, PPCS, PPFIA1, PPHLN1, PPIL2, PPIL4, PPIL6, PPM1E, PPP1R12A, PPP1R21, PPP1R3C, PPP2CA, PPP2R1B, PPP2R2C, PPP2R2D, PPP2R3B, PPP3CC, PPP4R1, PPP4R3A, PPP4R3B, PPP6R2, PPP6R3, PPWD1, PRDM2, PRDM5, PREX1, PREX2, PRICKLE1, PRIMPOL, PRKCH, PRKCQ, PRR5, PRRC2B, PRRC2C, PRRG1, PRRX1, PRTFDC1, PRUNE1, PSD3, PSMA4, PSMA7, PSMD5, PSMG1, PSMG4, PSPC1, PTBP3, PTCHD4, PTGR1, PTK2, PTN, PTP4A2, PTPN13, PTPN22, PTPN4, PTPRA, PTPRN2, PTPRZ1, PTS, PUS7L, PWWP2A, PXMP4, PXYLP1, QDPR, QRICH2, QSER1, R3HDM1, RAB18, RAB23, RAB28, RAB38, RAB3IP, RAB40A, RAB6A, RAB7A, RAB9A, RABAC1, RAC1, RAD51D, RAD54L2, RALBP1, RAMP1, RANBP17, RANBP9, RAP1GDS1, RAPGEF5, RAPGEF6, RARS1, RASA3, RASGRP1, RBBP8, RBFA, RBFOX3, RBM12B, RBM14, RBM27, RBM28, RBM33, RBM39, RBM7, RBMS2, RBX1, REL, RELCH, RELL1, REPS1, REPS2, RERE, REV1, REXO2, REXO4, RFC3, RFT1, RGP1, RGPD6, RGS22, RHBDD1, RHOBTB3, RHOT1, RIC8B, RICTOR, RILPL1, RIMS1, RIMS2, RIOK2, RIPK1, RMDN3, RNASEH2B, RNASET2, RNF103, RNF111, RNF125, RNF13, RNF135, RNF138, RNF144A, RNF157, RNF168, RNF169, RNF180, RNF19B, RPAP2, RPH3A, RPL36A, RPL39L, RPL7, RPS24, RPS25, RPS6KA5, RPS6KA6, RPS6KC1, RREB1, RRM1, RSF1, RSRC1, RTTN, RUFY2, RUNX1, RUSC2, RYK, S100Z, SAAL1, SAFB2, SAMD4A, SANBR, SAP130, SAP30, SAP30BP, SATB1, SATB2, SCAF11, SCAF8, SCAP, SCARA3, SCD5, SCFD1, SCLT1, SCMH1, SCO1, SCYL2, SDCCAG8, SDF4, SDHAF2, SDHD, SEC11A, SEC22A, SEC24A, SEC24B, SEC62, SEL1L3, SELENOH, SELENOI, SELPLG, SEMA4G, SENP1, SENP6, SEPSECS, SEPTIN10, SEPTIN14, SEPTIN8, SERF1A, SERINC5, SETBP1, SETD2, SETD3, SETD4, SETDB2, SFMBT2, SFT2D2, SGCD, SGMS1, SH3BP2, SH3D19, SH3KBP1, SHC4, SHISA5, SHISA9, SHISAL2A, SHOC2, SHPRH, SHQ1, SHROOM2, SHROOM4, SIAE, SIK2, SIPA1L3, SIX4, SKIL, SLAIN1, SLAIN2, SLC12A2, SLC16A7, SLC1A1, SLC1A4, SLC22A23, SLC25A15, SLC25A16, SLC25A24, SLC25A26, SLC25A32, SLC25A51, SLC31A1, SLC33A1, SLC35A3, SLC35D2, SLC35G1, SLC36A1, SLC37A3, SLC38A1, SLC38A9, SLC39A8, SLC45A4, SLC4A4, SLC4A7, SLC5A3, SLC60A2, SLC8A1, SLC8A3, SLC9A7, SLC9A9, SLF2, SLITRK1, SLK, SLTM, SLX4IP, SMAD2, SMAP2, SMARCA1, SMARCA5, SMARCC1, SMARCD1, SMC3, SMDT1, SMG1, SMIM10L1, SMIM26, SMIM3, SMOX, SMS, SMYD1, SNCB, SNRPN, SNTB2, SNUPN, SNX11, SNX13, SNX14, SNX18, SNX25, SNX27, SOAT1, SOBP, SOCS5, SORBS1, SORL1, SOX13, SOX6, SP100, SPAG16, SPAST, SPATA6, SPCS2, SPDYA, SPECC1, SPECC1L, SPG21, SPHKAP, SPIDR, SPPL3, SPRYD4, SPSB4, SRCAP, SRFBP1, SRGAP2B, SRP68, SRP9, SRSF4, SRSF6, SSBP2, SSH2, SSR1, ST6GAL2, ST7L, STAM, STAMBPL1, STAT5A, STK3, STK33, STK38, STK39, STON1, STRBP, STRN3, STT3B, STX16, STX6, STXBP4, SUCLG2, SUCO, SUMF1, SUN1, SUZ12, SVOP, SWT1, SYCP2L, SYNCRIP, SYNE1, SYNE2, SYS1, TADA2B, TAMM41, TANC1, TANC2, TANGO6, TARS3, TASOR, TBC1D1, TBC1D12, TBC1D22A, TBC1D31, TBCEL, TCEAL1, TCEAL3, TCEANC, TDG, TDRD3, TDRP, TENT5A, TERF2, TET1, TET2, TET3, TEX10, TEX26, TEX35, TEX9, TFEC, TGFBRAP1, TGS1, THEMIS2, THNSL2, THRSP, THSD1, TIAM1, TIMM10B, TIMM23, TIMM23B, TIMMDC1, TJP1, TLCD4, TLE6, TLK1, TLK2, TLL1, TMED3, TMED5, TMED7, TMEFF1, TMEM116, TMEM131, TMEM132D, TMEM135, TMEM138, TMEM144, TMEM14B, TMEM161B, TMEM164, TMEM165, TMEM167A, TMEM181, TMEM230, TMEM268, TMEM67, TMEM87A, TMOD2, TMOD3, TMPRSS5, TMTC2, TMX2, TMX4, TNFRSF21, TNFSF4, TNIK, TNPO3, TNR, TNRC18, TNRC6C, TOM1L1, TOMM5, TOP1, TOP2B, TOPORS, TPCN1, TPCN2, TPD52, TPD52L2, TPGS2, TPM4, TPST1, TRAF5, TRAK1, TRAK2, TRAPPC6B, TRDMT1, TREM1, TRIM2, TRIM24, TRIM33, TRIM44, TRIM5, TRIP12, TRMT11, TRMT2B, TRMT44, TRNT1, TRPM7, TRPS1, TSC22D2, TSLIG2, TSN, TSPAN12, TTBK2, TTC13, TTC33, TTC39C, TTLL1, TTLL7, TUBGCP3, TULP4, TUT4, TUT7, TVP23C, TXNDC16, TXNDC9, TYSND1, UAP1, UBA2, UBAP2, UBAP2L, UBE2D2, UBE2G1, UBE2K, UBE2Q2, UBE2R2, UBE3D, UBE4B, UBIAD1, UBN2, UBQLN1, UBR2, UBR5, UBXN2A, UBXN7, UCHL3, UGGT2, UGP2, UIMC1, UMAD1, UNC13B, UNC13C, UNC80, UNK, UPF2, UPK3BL2, URB1, USP13, USP25, USP28, USP3, USP31, USP33, USP42, USP45, USP48, USP7, UTP18, UTP4, UXS1, VAMP3, VAPB, VCAN, VIRMA, VLDLR, VMP1, VPS11, VPS13A, VPS13C, VPS35, VPS35L, VPS37A, VPS53, VPS54, VRK1, VTI1A, VWA5A, VWA8, VWC2L, WASHC3, WDFY1, WDR1, WDR17, WDR33, WDR41, WDR49, WDR7, WRN, WWC3, XKR4, XKR6, XPNPEP3, XPO1, XPO7, XRCC4, XRN2, XYLB, YEATS4, YIPF4, YIPF6, YPEL2, YTHDC2, YY1AP1, ZBTB11, ZBTB20, ZBTB44, ZC3H12B, ZC3H12C, ZC3H6, ZC3H7B, ZCCHC2, ZCCHC4, ZCWPW2, ZDBF2, ZDHHC15, ZDHHC21, ZDHHC22, ZDHHC4, ZFAND2A, ZFAND4, ZFAND6, ZFHX4, ZFP14, ZFP2, ZFP41, ZFPM2, ZFX, ZFY, ZFYVE16, ZFYVE26, ZGRF1, ZKSCAN1, ZMAT3, ZMPSTE24, ZMYM4, ZMYM5, ZNF124, ZNF133, ZNF148, ZNF184, ZNF207, ZNF236, ZNF25, ZNF257, ZNF280D, ZNF286A, ZNF292, ZNF343, ZNF362, ZNF394, ZNF423, ZNF425, ZNF438, ZNF451, ZNF462, ZNF470, ZNF483, ZNF491, ZNF496, ZNF501, ZNF506, ZNF528, ZNF532, ZNF544, ZNF551, ZNF559, ZNF572, ZNF573, ZNF582, ZNF585A, ZNF596, ZNF609, ZNF615, ZNF644, ZNF655, ZNF662, ZNF680, ZNF7, ZNF71, ZNF710, ZNF730, ZNF736, ZNF737, ZNF772, ZNF774, ZNF782, ZNF789, ZNF800, ZNF81, ZNF827, ZNF837, ZNF841, ZNF852, ZNF91, ZNG1B, ZSCAN25, ZSCAN32, ZW10, ZXDB, ZZEF1

Column: 12885_2022_10359_MOESM2_ESM.xlsx-JPAs_RNA-Seq_Fuisons_AllCallers-gene2
Caption: previously described GNAI1-BRAF fusion [3], and two contained fusions with novel partners PTPRZ1 and TOP**2**  Additional file 2
Genes (1766): AAGAB, AASS, AATF, ABCA10, ABCC1, ABI1, ABL2, ACACB, ACAD11, ACADM, ACOT9, ACP6, ACSS3, ACTN1, ACTN4, ACVR2A, ACYP2, ADAM12, ADAM22, ADAM23, ADAM32, ADAMTS16, ADAMTS17, ADAMTS6, ADCY1, ADD1, ADD3, ADGRB3, ADGRG5, ADGRL3, ADI1, ADORA2A, ADPGK, AEN, AFAP1L2, AFDN, AFF1, AFF2, AFF3, AFTPH, AGAP6, AGAP9, AGBL4, AGGF1, AGK, AGO4, AGTPBP1, AGTRAP, AHRR, AIFM2, AIM2, AIMP2, AK9, AKAP12, AKAP7, AKAP9, AKIRIN1, AKR1E2, AKT2, AKT3, ALDH2, ALMS1, ALS2, AMACR, AMD1, AMMECR1, AMY2B, AMZ1, AMZ2, ANGEL1, ANK1, ANK2, ANKAR, ANKDD1A, ANKFN1, ANKH, ANKHD1, ANKIB1, ANKRD12, ANKRD13C, ANKRD26, ANKRD36B, ANKRD36C, ANKRD42, ANO10, ANO4, ANO6, AOPEP, AP1S3, AP4E1, APBA2, APBB2, APCDD1, APLF, APLP2, APMAP, APPL1, ARAP2, ARFGEF1, ARFGEF2, ARHGAP10, ARHGAP12, ARHGAP17, ARHGAP22, ARHGAP24, ARHGAP26, ARHGAP39, ARHGAP5, ARHGAP8, ARHGEF10, ARHGEF10L, ARHGEF12, ARHGEF18, ARHGEF26, ARHGEF5, ARHGEF7, ARHGEF9, ARID1A, ARID2, ARID4A, ARID4B, ARL13A, ARL13B, ARL17B, ARL5A, ARMCX1, ARMCX5-GPRASP2, ARMH3, ARPP21, ASAP1, ASDURF, ASH1L, ASNS, ASNSD1, ASPH, ASXL1, ASXL3, ATAD1, ATAD2, ATG2B, ATG4C, ATP13A5, ATP2B1, ATP2B4, ATP5F1C, ATP6V0A1, ATP6V1C1, ATP7A, ATP9A, ATP9B, ATRNL1, ATXN1, ATXN10, ATXN2, ATXN7, AXIN2, AXL, B3GNT2, B4GALT6, BAALC, BABAM1, BACH1, BAG2, BANP, BARD1, BATF3, BAZ2B, BBOF1, BBX, BDP1, BEND6, BICD1, BICRAL, BIRC6, BKGD, BLOC1S5, BMPR2, BNC2, BPTF, BRAF, BRAP, BRWD1, BRWD3, BTAF1, BTBD10, BTBD7, BUD23, C10orf90, C16orf46, C16orf95, C1QTNF3, C1orf226, C2CD5, C2orf42, C4BPA, C4orf36, C5, C6orf89, C8orf76, C8orf89, C9orf78, CA3, CA8, CACHD1, CACNA2D1, CACNB2, CACNG1, CACUL1, CAMK2A, CAMK2G, CAMKMT, CAMLG, CAMSAP1, CAP2, CAPRIN1, CAPZA1, CARF, CARM1, CARMIL1, CARNMT1, CASK, CASP8AP2, CAST, CBFA2T2, CBX3, CBX7, CCDC125, CCDC126, CCDC13, CCDC144A, CCDC146, CCDC180, CCDC30, CCDC40, CCDC66, CCDC7, CCDC81, CCDC88A, CCDC90B, CCDC91, CCPG1, CCR6, CCSER2, CCT2, CCZ1B, CD163, CD2AP, CD302, CD53, CD55, CD99, CD99L2, CDC14B, CDC26, CDK12, CDK13, CDK14, CDK5RAP3, CDKL1, CDRT4, CDYL, CDYL2, CECR2, CELF2, CENPL, CEP128, CEP152, CEP192, CEP350, CEP43, CEP70, CEP83, CEP85L, CEP89, CFAP276, CFAP54, CGNL1, CGRRF1, CHD1L, CHD2, CHD7, CHD9, CHIC2, CHLSN, CHMP3, CHN1, CHPT1, CHRNA5, CHST7, CISD2, CKLF, CLDN10, CLEC16A, CLIP1, CLIP2, CLIP4, CLNS1A, CLPX, CLSTN1, CLVS1, CNKSR2, CNOT2, CNOT6L, CNP, CNPY1, CNTN6, CNTNAP2, CNTRL, COA1, COBL, COG2, COL25A1, COLQ, COQ7, CORO1C, COX5A, CPEB3, CPSF6, CPT1A, CRACR2A, CRBN, CRCP, CREBBP, CREBRF, CRKL, CRLF3, CRPPA, CRY2, CS, CSF1R, CSF2RA, CSGALNACT2, CSKMT, CSNK1E, CSNK1G1, CSNK1G3, CSPP1, CSRP1, CST3, CTBP1, CTCF, CTIF, CTNND1, CTNND2, CWC27, CXXC5, CYB5B, CYCS, CYP2J2, CYP2U1, CYP3A5, CYP3A7, CYRIA, CYSTM1, CYTH1, DAAM1, DAAM2, DBI, DBNDD2, DCAF10, DCAF17, DCAF8, DCBLD2, DCTN4, DCUN1D3, DCUN1D4, DDAH1, DDR2, DDX3Y, DEK, DEMA1, DENND11, DENND1A, DENND1B, DENND2A, DENND3, DENND4C, DENND6A, DGKB, DGKD, DGKE, DGKG, DHTKD1, DHX29, DHX35, DHX9, DIAPH1, DIP2C, DISC1, DISP1, DLG1, DLG2, DMD, DMTF1, DNA2, DNAAF11, DNAAF5, DNAH1, DNAH14, DNAI4, DNAJB13, DNAJC16, DNAJC2, DNAJC3, DNAJC5, DNAJC6, DNHD1, DNTTIP2, DOCK1, DOCK4, DOCK7, DOP1B, DPF3, DPP6, DPP8, DPY19L1, DPY30, DRC4, DRC8, DROSHA, DTD1, DTWD2, DYNC1H1, DYNC1LI1, DYNC1LI2, DYNC2I1, DZIP1, DZIP3, E2F1, ECPAS, EDEM2, EED, EEFSEC, EFCAB13, EGLN3, EHBP1, EHMT1, EIF2AK4, EIF4A2, EIF4E3, EIF4G3, ELFN1, ELK4, ELMOD3, ELOVL1, ELOVL2, ELP2, EMILIN2, EML5, EMSY, EP300, EPB41L2, EPB41L5, EPHB1, EPHX1, EPHX2, EPS15, EPSTI1, ERBB3, ERBB4, ERBIN, ERC1, ERCC4, ERCC6L2, ERFL, ERMARD, ESCO1, ESRRB, ESYT2, ETFA, ETNK1, EVA1A, EVI5, EXOC6, EXOC6B, EXTL3, EZH1, FAAH, FAM111A, FAM114A2, FAM117B, FAM120A, FAM135A, FAM13B, FAM151B, FAM161B, FAM168A, FAM169A, FAM185A, FAM193A, FAM193B, FAM228B, FAM234B, FAM237A, FAM53B, FANCC, FANCL, FARP2, FARSA, FASTKD1, FAT1, FAT2, FAT3, FBXL13, FBXO10, FBXO11, FBXO17, FBXO22, FBXO25, FBXO34, FBXO7, FBXO9, FBXW4, FBXW7, FCGR2C, FCHO2, FCSK, FDX1, FGD4, FGD6, FGF14, FGF5, FGFR2, FGGY, FHL2, FHOD3, FKBP8, FKBP9, FLACC1, FLOT1, FMC1, FMN2, FNBP1L, FNBP4, FNDC3B, FNIP1, FNTA, FNTB, FOCAD, FOXK2, FOXO3, FOXP1, FOXP2, FRA10AC1, FRMD3, FRMPD3, FSD2, FSHR, FSIP2, FTO, FUT8, FXYD2, GAD1, GADD45GIP1, GAL3ST2, GALNT10, GALNT11, GALNT15, GALNT2, GALNT8, GALNTL6, GAPVD1, GARNL3, GARRE1, GAS2, GAS7, GASK1A, GASK1B, GATAD1, GBP2, GCN1, GDAP1, GDI2, GDPD5, GFM2, GFPT1, GFRA1, GGCT, GIGYF2, GIMAP1, GIN1, GINM1, GIT2, GJA5, GJC3, GKAP1, GLCCI1, GLE1, GLI3, GLI4, GLIS2, GLOD4, GMEB1, GMPPA, GMPS, GNAI1, GNG5, GNMT, GOLGA1, GOLGA6L4, GOLIM4, GOLM1, GOLPH3, GON4L, GOPC, GPALPP1, GPATCH1, GPATCH2L, GPBP1, GPBP1L1, GPC5, GPHRB, GPR156, GPR157, GPR37L1, GPRASP2, GPRIN1, GRAMD1C, GREB1L, GRHPR, GRIK1, GRIK2, GRK3, GRK4, GRM7, GSAP, GSK3B, GTF2A1L, GTF2H2, GTF2I, GTPBP10, GUCA1B, GYS2, HAAO, HABP4, HACE1, HADHB, HAGH, HAPLN2, HAS2, HAT1, HAUS3, HBS1L, HDAC5, HDAC9, HDDC2, HEATR5A, HECW1, HERC1, HERC4, HERC6, HERPUD2, HEXB, HFM1, HHIPL1, HIBADH, HIF1A, HIPK2, HIPK3, HLA-DRB5, HMG20A, HMGA2, HMGCL, HNRNPH2, HOMER1, HOOK3, HP1BP3, HPRT1, HPS4, HPS5, HSD17B12, HSD17B13, HSPE1, HTT, HYCC1, HYDIN, IBTK, ICA1, ICE2, IDE, IDH2, IFT38, IFT46, IFT74, IFT81, IGFBP5, IGSF11, IL15, IL17RA, IL17REL, IL1R1, IL1RAPL1, ILKAP, IMMP2L, IMPG2, INPP4B, INTS2, INTS4, INTS6L, INTS8, INTU, INVS, IPCEF1, IPO9, IQGAP1, IQUB, IRAK3, IRGM, ISG20, ITFG2, ITGA6, ITGB8, ITPKC, IVNS1ABP, JAKMIP3, JAM2, JAM3, JHY, KALRN, KANSL1L, KAT6B, KATNAL1, KATNAL2, KBTBD2, KCND2, KCNG2, KCNIP4, KCNJ6, KCNK2, KCNMA1, KCNN2, KDM1A, KDM1B, KDM5A, KDM5B, KHDC4, KHDRBS2, KIAA0408, KIAA1549L, KIF15, KIF16B, KIF20B, KIF26B, KIF3A, KIF5B, KITLG, KLF12, KLF17, KLF8, KLHDC10, KLHL27, KLHL29, KLHL3, KLHL8, KLHL9, KLRF1, KLRG1, KLRK1, KMT2C, KMT2E, KPNA5, KRABD1, KRABD5, KREMEN1, KRIT1, L3HYPDH, L3MBTL1, LAMTOR1, LARP1, LARP1B, LARP4, LCA5, LCORL, LDLRAD3, LEF1, LEMD3, LEPR, LEPROTL1, LIFR, LINS1, LMBRD1, LMO7, LMTK2, LPAR1, LPGAT1, LPIN1, LRBA, LRCH1, LRCH2, LRFN5, LRIF1, LRP2BP, LRRC37A2, LRRC37A3, LRRC49, LRRC4C, LRRC55, LRRC69, LRRC8B, LRRC8C, LRRTM4, LSAMP, LSM8, LUC7L2, LVRN, LY75, LYG1, LYLDT1, LYPLAL1, LYRM2, LZIC, MACC1, MAGI2, MALT1, MAN1A2, MAN2A1, MANBA, MAP2K4, MAP3K1, MAP3K13, MAP3K4, MAP4K4, MAP7, MAPDA, MAPK8, MAPK8IP1, MAPK9, MARCHF6, MARCHF7, MARK4, MASTL, MAVS, MBTPS2, MCM3, MCM9, MCU, MDN1, ME2, MED12L, MED4, MEGF10, MEIS3, MEMO1, METTL2B, METTL3, METTL6, METTL8, MFN1, MFSD8, MGA, MGAM2, MIA2, MIB1, MID1, MIER1, MIGA1, MIMS1, MINAR1, MINDY3, MINDY4, MIS18A, MKLN1, MLH3, MLYCD, MMD, MMP16, MNAT1, MND1, MOB3B, MOB4, MORC3, MPDZ, MPHOSPH9, MPPED2, MRAP2, MROH2B, MRPL30, MRPL46, MRPS25, MRPS28, MRPS31, MRPS35, MRRF, MSANTD3, MSH3, MSR1, MSX1, MTA3, MTCH2, MTCL2, MTHFD2L, MTHFS, MTMR7, MTNAP1, MTUS1, MUC20, MVP, MYH10, MYH3, MYO16, MYO18A, MYO19, MYO5A, MYO9A, MYSM1, MYT1, MYT1L, N4BP2L2, N4BP3, NAA35, NAB1, NADK2, NANS, NAPEPLD, NARS2, NAV1, NBPF1, NBPF12, NCAN, NCKAP5, NCOA6, NCOR2, NDEL1, NDUFA10, NDUFB2, NDUFS1, NEBL, NECTIN3, NEDD1, NEDD4L, NEK1, NEK10, NEK11, NEK4, NEK6, NEK9, NELL2, NEMF, NEMP2, NEU3, NF1, NFATC3, NFIB, NFIL3, NFX1, NID1, NINL, NIPAL2, NIPBL, NLGN4X, NLGN4Y, NLK, NLN, NMBR, NMD3, NMNAT1, NMT1, NOL6, NOPCHAP1, NOX4, NPAS3, NPAT, NPEPL1, NPEPPS, NPIPB11, NPIPB12, NPIPB3, NPM2, NR1I2, NRIP1, NSD2, NSL1, NSMAF, NSUN4, NT5DC1, NTN1, NTNG1, NTRK2, NUDC, NUDT21, NUP205, NUP35, NUP54, NXPE2, ODR4, OFD1, OGA, OGFRL1, OGG1, OMA1, OR2L13, OR4N4, ORC2, ORC4, ORC5, OTOGL, OTUD3, OTUD7B, OXNAD1, OXR1, P4HA1, PACRGL, PACSIN2, PAGE2B, PAK2, PAK3, PALS1, PAMR1, PAN3, PANK2, PAPOLA, PAPPA, PARD3, PARG, PARP11, PARP12, PARP8, PATL1, PATZ1, PAX3, PCCA, PCDH15, PCDH7, PCDH9, PCDHA10, PCDHA13, PCDHAC1, PCDHAC2, PCDHB15, PCDHGA10, PCDHGA11, PCDHGA12, PCDHGA8, PCDHGA9, PCDHGB6, PCDHGB7, PCDHGC3, PCDHGC4, PCDHGC5, PCED1B, PCMTD1, PCNX1, PCNX2, PCP4, PCSK5, PCYT1A, PDCD11, PDE4B, PDE4DIP, PDE7B, PDE8A, PDE8B, PDHA1, PDHX, PDIA5, PDK3, PDLIM5, PDPK1, PDPR, PDS5A, PDZD2, PDZK1, PEX6, PFN2, PGAP1, PGD, PGGT1B, PGM1, PHACTR4, PHC3, PHF20L1, PHF21A, PHKB, PHLPP2, PHPT1, PHYHIPL, PI4K2A, PI4KB, PIAS1, PIAS2, PICALM, PIK3C3, PIK3R3, PIKFYVE, PINX1, PITPNB, PITPNM3, PKD1L1, PKNOX1, PKNOX2, PLA2G12A, PLAAT1, PLEKHH2, PLEKHM1, PLEKHM2, PLEKHM3, PLIN2, PLOD2, PLPBP, PLPP4, PLPPR5, PLXDC2, PLXNA4, PLXNC1, PMEPA1, PMPCA, PODXL, POLA1, POLG2, POLI, POLN, POLR2A, POLR3A, POLR3C, POMT1, PPARGC1A, PPHLN1, PPIL2, PPIL4, PPIL6, PPP1R12A, PPP1R21, PPP2CA, PPP2R1B, PPP2R3B, PPP3CC, PPP3R1, PPP4R1, PPP4R3A, PPP6R2, PPP6R3, PPWD1, PRDM2, PRDM5, PREX2, PRIMPOL, PRKAA1, PRKCQ, PRMT7, PRR5L, PRRC2B, PRRC2C, PRRG1, PRRX1, PRSS23, PRUNE1, PSD2, PSD3, PSMA7, PSMC2, PSMD11, PSMD5, PSME3IP1, PSPC1, PSPH, PTBP3, PTCD1, PTCHD4, PTGR1, PTK2, PTN, PTP4A2, PTPN13, PTPN20, PTPN22, PTPN4, PTPN9, PTPRA, PTPRJ, PTPRN2, PTPRT, PTPRZ1, PUS7L, PWWP2A, PXYLP1, QRICH2, QSER1, R3HDM1, R3HDM2, RAB11A, RAB23, RAB38, RAB3IP, RAB6A, RABEP1, RABGEF1, RAD50, RAD54L2, RALBP1, RANBP17, RANBP9, RANGAP1, RAPGEF4, RAPGEF5, RAPGEF6, RARS1, RASA3, RASA4B, RASGRP1, RASSF8, RBAK, RBBP8, RBFOX2, RBM10, RBM27, RBM33, RBM39, RBM4, RBMS2, RBMS3, RBMX, RBX1, RDX, REL, RELCH, RELL1, REPS1, REPS2, RERE, REV1, REXO4, RFFL, RGPD6, RGS22, RGS8, RHBDD1, RHOT1, RHOU, RIC8B, RICTOR, RIGI, RILPL1, RIMS1, RIMS2, RIPK1, RMDN3, RNASEH2B, RNF111, RNF112, RNF135, RNF138, RNF144A, RNF168, RNF169, RNF180, RNF19B, RNF212B, RP1L1, RPAP2, RPH3A, RPL23, RPL31, RPL32, RPL34, RPL41, RPS4X, RPS6KA2, RPS6KA5, RPS6KA6, RPS6KC1, RPUSD3, RREB1, RRP8, RSF1, RSRC1, RTN4, RTTN, RUFY2, RUNX1, RUSC2, RYK, SAFB2, SAMD13, SAMD4A, SANBR, SAP130, SATB1, SATB2, SAXO4, SBF2, SCAF11, SCAF8, SCAP, SCART1, SCCPDH, SCFD1, SCLT1, SCMH1, SCYL2, SDCBP2, SDCCAG8, SDF4, SEC11A, SEC16B, SEC22A, SEC22C, SEC24A, SEC24B, SEC62, SELENOI, SELENOW, SEMA4G, SEMA6A, SENP1, SENP6, SEPSECS, SEPTIN10, SEPTIN14, SETBP1, SETD2, SETD3, SETDB2, SFMBT2, SGCD, SGCE, SGMS1, SH3BGR, SH3BGRL2, SH3D19, SH3GL3, SHC3, SHISA5, SHLD2, SHOC1, SHOC2, SHPRH, SHQ1, SHROOM4, SIAE, SIPA1L2, SIPA1L3, SKIL, SKP1, SLAIN1, SLAIN2, SLC12A2, SLC15A2, SLC1A2, SLC1A4, SLC23A2, SLC25A15, SLC25A16, SLC25A24, SLC25A26, SLC25A27, SLC25A28, SLC25A32, SLC33A1, SLC35D2, SLC37A3, SLC38A1, SLC38A9, SLC39A8, SLC45A4, SLC4A4, SLC4A5, SLC4A7, SLC5A3, SLC60A2, SLC71A1, SLC8A1, SLC8A3, SLC9A7, SLF2, SLIT1, SLK, SLPI, SLTM, SLX4IP, SMAD2, SMAD4, SMAP2, SMARCA5, SMARCC1, SMARCD1, SMC3, SMG1, SMIM15, SMIM17, SMIM38, SMN1, SMS, SNRPB, SNRPN, SNTB2, SNUPN, SNX11, SNX13, SNX14, SNX25, SNX27, SNX30, SOAT1, SOBP, SOHLH2, SORBS1, SORCS2, SOX13, SOX6, SP100, SP140, SPAG16, SPAST, SPATA45, SPATA6, SPATA6L, SPDYA, SPECC1, SPECC1L, SPG21, SPHKAP, SPIDR, SPPL3, SPRY4, SPSB4, SPTBN1, SPTY2D1, SQLE, SRCAP, SREBF2, SRFBP1, SRGAP2B, SRGAP3, SRP68, SRSF12, SRSF4, SSB, SSBP2, SSH2, ST6GAL1, ST6GAL2, ST7L, ST8SIA5, STAM, STAMBPL1, STARD13, STARD5, STAT5B, STK3, STK33, STK38, STK38L, STK39, STON1, STON1-GTF2A1L, STOX2, STRBP, STRN3, STT3B, STX16, STX19, STX6, STXBP4, SUCO, SULF1, SUMF1, SUN1, SUPT3H, SUSD1, SUZ12, SWT1, SYCP2L, SYNE1, SYNE2, SYS1, SYT11, SYTL2, SYTL5, TAB2, TAF1D, TAF7, TAMM41, TANC1, TANC2, TANGO6, TARS3, TASOR, TASP1, TBC1D1, TBC1D12, TBC1D2B, TBC1D31, TBCEL, TBL1XR1, TBX19, TBXAS1, TCAF1, TCEAL4, TCEANC, TCP10L, TDRD3, TDRP, TECTA, TENM1, TENM4, TET1, TET2, TEX12, TEX9, TFEC, TGFBR3, TGS1, THNSL1, THRAP3, THRSP, THSD1, THSD7A, TIAM1, TICAM2, TIMM10B, TIMM23, TIMM23B, TIMMDC1, TINCR, TJP1, TLCD4, TLK1, TLL1, TMA16, TMCC3, TMCO6, TMEFF1, TMEM107, TMEM116, TMEM119, TMEM131, TMEM131L, TMEM132B, TMEM132D, TMEM135, TMEM138, TMEM150C, TMEM161B, TMEM163, TMEM164, TMEM165, TMEM170A, TMEM176B, TMEM181, TMEM225B, TMEM268, TMEM272, TMEM63C, TMEM67, TMEM87A, TMOD2, TMOD3, TMPRSS5, TMTC2, TNFRSF21, TNFSF4, TNIK, TNPO3, TNR, TNRC18, TNRC6C, TOM1L1, TOP1, TPCN1, TPM4, TPST1, TPTE2, TRAF5, TRAM1, TRDMT1, TRIM24, TRIM33, TRIM37, TRIM44, TRIM58, TRIP12, TRMT11, TRPM3, TRPS1, TSN, TSTD3P, TTBK1, TTBK2, TTC13, TTC39C, TTLL7, TUBB2B, TUBGCP3, TULP4, TUT4, TUT7, TXNDC16, TXNDC5, TYR, TYRP1, TYW1, U2SURP, UBA2, UBAP2, UBAP2L, UBE2G1, UBE2K, UBE2Q2, UBE2R2, UBE3C, UBE3D, UBE4B, UBN2, UBQLN1, UBR2, UBR5, UBXN2A, UBXN2B, UBXN7, UCHL3, UGCG, UGGT2, UGP2, UIMC1, UMAD1, UNC13B, UNC13C, UNC80, UNK, UPF2, UPK3BL2, USP13, USP25, USP28, USP3, USP31, USP33, USP42, USP45, USP48, USP49, USP50, USP7, UTP18, UTP4, UTS2B, UXS1, VAMP3, VAMP4, VAPB, VCAN, VGLL4, VIRMA, VMA21, VMP1, VN1R1, VPS13A, VPS13C, VPS35, VPS35L, VPS37A, VPS53, VSTM2L, VWA5A, VWA8, VXN, WASHC3, WDFY3, WDPCP, WDR1, WDR17, WDR33, WDR41, WDR49, WDR7, WDR70, WEE2, WRN, WWC3, XKRX, XPA, XPNPEP3, XPO1, XPR1, XRN2, XYLB, XYLT1, YIPF4, YPEL2, YTHDC2, YY1AP1, ZBED4, ZBTB11, ZBTB14, ZBTB20, ZBTB44, ZC3H12B, ZC3H12C, ZC3H6, ZC3H7B, ZC3H8, ZCCHC2, ZCCHC4, ZDHHC20, ZDHHC21, ZDHHC22, ZFAND4, ZFAND6, ZFHX4, ZFPM2, ZFX, ZFY, ZFYVE16, ZFYVE26, ZGRF1, ZKSCAN1, ZMAT3, ZMPSTE24, ZMYM4, ZNF124, ZNF133, ZNF148, ZNF177, ZNF18, ZNF236, ZNF250, ZNF257, ZNF280D, ZNF286A, ZNF292, ZNF350, ZNF354B, ZNF362, ZNF394, ZNF41, ZNF420, ZNF423, ZNF438, ZNF440, ZNF445, ZNF462, ZNF483, ZNF507, ZNF510, ZNF514, ZNF532, ZNF544, ZNF564, ZNF607, ZNF609, ZNF638, ZNF644, ZNF678, ZNF71, ZNF730, ZNF737, ZNF749, ZNF770, ZNF774, ZNF776, ZNF782, ZNF786, ZNF800, ZNF804B, ZNF81, ZNF827, ZNF841, ZNF880, ZNF91, ZNG1B, ZNG1F, ZNRF2, ZSCAN32, ZSCAN5A, ZYX, ZZEF1
